Source: Rummagene, which extracts columns of genes from supplementary tables. Genes are given as human symbols even where the study used another organism, and not in the table's order.

Genes (26): TTR SMIM24 FXYD5 GCG F10 RGS4 PCSK2 HIGD1A IRX2 CLU ALDH1A1 SLC7A2 GC TMEM176A DPP4 FAP CFC1 MUC13 PLIN3 FXYD3 GLS PALLD CRYBA2 PLCE1 LOXL4 KCTD12
Column: v1.xml-Table_1-Gene

Genes (16): SCG5 FOXO1 FOXA2 ISL1 PAX6 MAFB POU6F2 WNT4 SLC38A4 CHGB CHGA GATA6 NEUROD1 PTPRT RFX6 ARX
Column: v1.xml-Table_2-Gene

Paper: PMC10428003
